Paper: PMC8962034
Gene lists read by software from the paper's tables and supplementary files (Rummagene). Names were converted to human gene symbols, whatever the organism studied; row order is not kept.

Column: 12935_2022_2554_MOESM2_ESM.xlsx-hub_gene-Unnamed_2
Caption: HNSCC using KEGG pathway analysis and protein network analysis (Fig. 3, Tables 1 and **2**)  Additional file 2: Table S1. The GO analysis results, hub genes, and tumour locations of included patients
Genes (40): SNRPG, CXCL8, SNRPD1, ITGB2, PI3, TLR7, PXN, SNRNP70, SNRPD3, THBS1, SPI1, ITGB1, SNRPD2, COL1A1, KDR, EGFR, SPRR2E, SPRR2B, CD33, TUBB4B, SPRR1B, FERMT3, NOTCH1, SPRR1A, ITGAV, ACTB, SRSF2, MS4A6A, CXCR4, ITGB3, SRSF3, SRSF7, HNRNPA1, SPRR2G, IL1B, SPRR2D, SIGLEC1, FN1, SNRPF, VAV1
